Gene lists read by software from the paper's tables and supplementary files (Rummagene). Names were converted to human gene symbols, whatever the organism studied; row order is not kept.

Genes (11): AMD1, DTX4, EFNB3, EPHB6, HMGB1, POLA1, RRM2, SHC1, SLC24A2, SMC2, WEE1
Column: BMRI2021-5568113.nxml--Genes
Caption: of intracellular signal transduction for downregulated genes were confirmed (Figures 3 and 4 and **Table 1**)  Candidate genes between retinoblastoma, glaucoma, and AMD with miR-204RetinoblastomaWEE1SMC2HMGB1RRM2POLA1AMDSLC24A2DTX4GlaucomaEPHB6EFNB3SHC1

Paper: PMC8505061
